Paper: PMC11825984
Gene lists read by software from the paper's tables and supplementary files (Rummagene). Names were converted to human gene symbols, whatever the organism studied; row order is not kept.

Column: JCSM-16-e13720-s002.xlsx-Table_S25-Protein; JCSM-16-e13720-s002.xlsx-Table_S29-Protein
Genes (197): LAIR1, ASGR1, FABP1, CLMP, MEGF9, IL13RA1, LHPP, DPP10, VGF, DKK3, AREG, NUCB2, CXCL17, FSTL3, LTBP3, CST3, ACY1, SCG2, OGN, AARSD1, SMOC1, LGALS1, COL18A1, PAEP, NPTXR, ADH4, BCHE, DPP6, EFNA1, CCL7, RSPO3, ANG, PTS, KDR, CCL22, COL6A3, CD99L2, ERBB2, NCF2, TGFA, ESM1, SCARB2, CLEC4D, TNFRSF11B, PHOSPHO1, AMBP, HSPB6, AGRP, LGMN, CCL3, ANGPTL7, APLP1, IGFBP2, TNFRSF12A, ERBB3, NCAN, SERPING1, CDCP1, ATG4A, CPPED1, RBP5, FLT4, OMD, CDHR5, CES1, HYOU1, CD302, PTPRN2, DPY30, WFIKKN2, CLEC7A, LGALS9, RBKS, TNFRSF13B, TXNDC15, C4BPB, PGF, ACP5, OMG, ADM, SRP14, NOMO1, ITGA11, CHGB, DCXR, COLEC12, ADAM8, NPPC, TNFRSF1B, PROK1, SEZ6L, BTN3A2, CCL16, XG, DPT, IGFBP4, PLAT, TNFSF11, CXCL10, TNFRSF11A, RNASE4, SEMA3F, IL18R1, PON3, ADGRG2, TBC1D5, FGA, RTN4R, TNFRSF1A, AK1, CD300E, ANGPTL2, CANT1, GSTA1, SFRP4, LILRB4, SCLY, CPM, LAMP2, FABP4, P4HB, LEP, CD4, PIK3AP1, CC2D1A, KLK6, IL1RN, PDGFC, MATN2, HSD11B1, DNMBP, STAB2, NSFL1C, SFRP1, VWA1, ANKRD54, DDT, CCL23, EFNA4, MOG, ITGAV, CA14, EPHA1, KLRD1, ITGB6, CTSB, PAMR1, MEGF10, WFDC2, CD59, F9, PSME1, GGT1, PLTP, LGALS3, ADAMTS15, INHBC, B4GALT1, CD160, AGRN, DPP4, GLRX, CRACR2A, VWC2, ACE2, ACVRL1, TGFBR2, MNDA, CFH, NMNAT1, COL4A1, CNTNAP2, RNASE6, PI3, SCG3, SERPIND1, PLAUR, DTX3, CXADR, LILRA5, GUSB, ORM1, BST2, NELL2, GFRA3, FURIN, CCS, CSTB, GFRA1, CDHR2, TNFSF10, LDLR, CLEC4G, GOLM2, RARRES2, UBAC1, CCL2

Column: JCSM-16-e13720-s002.xlsx-Table_S26-Protein
Genes (28): CTSB, USP8, HEXIM1, FGF2, DLK1, TNFSF12, TIE1, FOXO3, CRELD1, GMPR2, ECM1, GHR, AKR1C4, SCARF2, DAPK2, MET, EFEMP1, UGDH, CYB5A, SHBG, PENK, FRZB, CALCOCO2, FOLR2, APOF, NADK, LRIG1, GPNMB

Column: JCSM-16-e13720-s002.xlsx-Table_S27-Protein
Genes (38): SERPIND1, CTSB, CFHR5, F3, GHR, IL19, EFEMP1, NADK, FZD10, GRN, MAPRE3, TIE1, UGDH, OMD, TNFSF12, CRELD1, HEXIM1, FOXO3, ARF6, FGF2, ASGR1, USP8, SCARF2, HJV, CD209, GPNMB, TPM3, CCL28, ASGR2, CYB5A, PENK, SHBG, FRZB, DLK1, LRIG1, CALCOCO2, VWF, EVPL
